Source: Rummagene, which extracts columns of genes from supplementary tables. Genes are given as human symbols even where the study used another organism, and not in the table's order.

Genes (3): EXOSC10 EXOSC2 EXOSC9
Column: peerj-cs-09-1255.pdf-0-Table_1_Original_microdata_table_T; peerj-cs-09-1255.pdf-4-Table_10_TransformedMicrodata_T

Paper: PMC10280459
